Paper: PMC3515204 (part 2 of 2)
Gene lists read by software from the paper's tables and supplementary files (Rummagene). Names were converted to human gene symbols, whatever the organism studied; row order is not kept.

Column: NIHMS412622-supplement-1.pdf-14-Unnamed_0; NIHMS412622-supplement-1.pdf-16-Unnamed_0
Caption: on average 89.5% of targeted bases had sufficient coverage and quality for variant calling (**Supplementary Table 2**)
Genes (9): CHD4, FBXW7, CYP4X1, PPP2R1A, ABCC9, MAP3K4, TP53, SPOP, PIK3CA

Column: NIHMS412622-supplement-7.xls-Supplementary_Table_16-Unnamed_2
Caption: called in the exons and splice junctions of 12 tumors (Supplementary Figure 1 and **Supplementary Table 16**)
Genes (639): FAM53A, UNC79, TAS2R39, GUCY1A2, TANC1, CREG2, KDM4B, OPN1LW, MARK1, FLYWCH1, RP1L1, GHDC, TRIOBP, PLCL1, CASKIN1, MYCL, CASP4, RNF212, CCDC17, FNDC3A, HMX3, CELA3A, PRR21, MYO15B, SMC4, HBM, CNTNAP4, USP6, LSP1, CPB2, TRIM49, APBA2, SWT1, HK3, PCDHA9, DENND6B, AUH, EP300, AP5Z1, TTC4, CCDC12, FAM86B1, ACTG1, RBFOX2, TACO1, PTPRT, SRPK2, MTDH, ZKSCAN4, PLEK, TSPOAP1, GAGE12B, TMEM129, CUEDC1, GAB3, MAGEA6, KIF11, PTPRCAP, SSX7, PRX, DHX34, ERBB2, KRTAP5-7, ATP6V0D1, H2BC5, LDHAL6B, NOX4, FASN, GPRASP2, STAB1, PANX3, LCMT2, SLC71A2, SSX2, KRTAP19-6, CTDSP2, MAP4K4, TESMIN, KRTAP5-4, NR5A1, CAPN15, ARL15, PCDH19, RSRC1, ADRA2B, PLEKHG5, FRMD6, SYNE1, KIR2DL1, PABPC1, SLC9B1, TBX1, NPIPB15, ACOT7, EYA2, FAN1, CGAS, SFMBT2, NIN, NGLY1, SLC38A8, PDE10A, BMS1, HDAC9, PALM2AKAP2, VWF, TAF1D, DDX6, AMPH, POLR1A, ZBTB7A, STAC2, SLC66A3, PTPRN2, KIF26B, SPATA31D1, WNT11, SLFN5, HELZ2, RNF128, UBR3, LYST, MGAT1, GOLGA6L1, AKT3, DROSHA, SLC25A23, CDK5RAP3, ANKRD18A, NEU4, AKAP9, IGFN1, CRYL1, SLC38A10, ECE2, SND1, PXDNL, SMC3, PKM, ADD1, GNAQ, GABRA6, TAF1L, SPATA19, KANSL1, SORCS1, PLCH1, FARP1, FRMPD4, HRC, VCF2, FAT2, GPER1, DNAAF11, TBX4, DNAH2, PLXNC1, UNKL, SLC44A5, PROM1, RNF214, MED14, BRCA2, REPS1, UGT2B17, DSC3, SLC25A5, SAXO6, CDCA7, CSPG4, NLRP5, TMEM185A, MAN1B1, VWA7, NADSYN1, KIAA1549L, EFNB2, SRP14, DPP6, ADAM21, MID1, HFE, KIAA1210, PIK3CA, MOCS2, TRAPPC2L, PLRG1, LHCGR, TAAR8, HYDIN, SLC35G6, NR1H2, RIBC2, EPSTI1, PPP2R1A, WWOX, GASK1A, ANO3, SEC16A, LZTR1, RGPD1, AGAP1, HJV, LTN1, ANLN, GZMH, PEX10, CCR9, PCGF1, TPRX1, SERPINE2, GPR17, SIN3B, ATG9B, GRM1, SULT2B1, ABCA3, KRT6A, ITCH, FKBP6, GRM4, PAFAH2, SENP7, MYOM1, SLC37A3, HDAC7, DYSF, COL6A5, FBXO28, JRK, MEMO1, CHD4, CCDC82, TNXB, TRIM16, KRT31, BTBD3, NAA16, SELPLG, NCKAP5L, CYP11B2, ADAM29, MICAL2, CSMD3, RRAS2, ZBTB45, BCOR, LRGUK, SLC26A3, AMH, PDE3A, PUS7, ZDHHC11, AGL, PPP2R2A, ASTN2, BIRC6, DCDC2B, LRRC7, SNAI2, UTS2R, CRYBG3, WDR45, SPDEF, LRIF1, MYT1L, SPATA31A3, RECK, KLF17, ZRANB3, SPAG11B, KRTAP5-1, INPP4B, PCDHA2, CD163, GPR12, XAB2, CEP63, PRAM1, TEP1, HNRNPH2, CDK17, NUP62CL, MAST2, C9orf153, WBP1L, HRNR, KRTAP4-11, DRD5, RRM1, PPP2R3A, NEK9, PPRC1, KIF1B, KIF1A, RNF207, DNHD1, DUOX2, CTNND2, SPINK5, SLFN11, PABPN1L, DEFB112, ADGRE1, SCARB2, RBMX2, VSIG8, DCAF17, CACNA1H, ZMYND15, HOXB4, SIPA1L1, PCDHAC2, UBIAD1, ANAPC1, HCN4, NUSAP1, HSPD1, PRAMEF4, TH, PDS5B, FHOD3, NCOR2, DRC7, POTED, ERCC8, MARCHF3, GRXCR1, C19orf18, YEATS4, SEC23IP, LRP8, RBMXL1, NDUFS3, DDX55, RLIM, MAPKBP1, SERPINA9, VCX3A, CHGA, SLC35G5, KLK7, CIMAP2, FGFR3, BGN, RXRA, MYO15A, TOMM70, CCDC39, CAPRIN2, IRS4, DIAPH3, IL2RG, ANKS1B, SCML4, KRTAP3-2, SEZ6L, GAL3ST1, SOX3, RINT1, LPXN, RNPEPL1, FGD1, IRX2, NXF2, WDFY3, ATP6AP1, DSG3, SMTN, RAB33B, FCGR3A, PRPF6, VEGFD, ALS2, MST1, KCNA5, NELFCD, HGF, CCDC144A, INHBA, LIG3, MINDY4, ITGA3, SNX32, LIMCH1, EPHB3, KRTAP5-11, PEX2, MAGEC2, MSI1, USP17L2, SHTN1, DCDC1, ZBTB33, KRTAP13-4, VPS18, DBH, CCDC9B, TDRD12, DENND1A, LRP1, CTCF, ELOA2, GON4L, PANK4, PDP1, SPDYE5, CDH23, HEPH, ARHGEF2, DGKH, ANKRD30A, CARD9, C5AR2, XIRP1, PLAA, SPOP, SPAG16, CEL, NRK, SACK1G, RPL19, SNCAIP, TLR7, SPTBN5, EVA1C, KLF1, CRMP1, SLC45A4, NBPF1, P2RX5, FLNA, AGTPBP1, TREH, RCAN1, FAM184B, TRIM73, ITGA10, DMD, POMGNT1, ZMYM6, CDC27, VEZF1, TBCD, SPTB, MYPOP, GRM5, RASGRF1, MEI1, GAL3ST2, ETAA1, FANCE, GABRP, WDR35, ASB10, ALKBH6, LYPD6B, GCFC2, NF1, ZC3H7B, WASHC1, SIN3A, PCDH17, EXT2, CNTN1, TCAF2, FNIP2, SPZ1, KLK10, KTI12, RFX5, FCRL3, TMEM131, TMPRSS7, DDX56, ENTREP2, GTF2IRD2B, NLGN4X, GUCY2F, PIK3CB, ELAC2, RITA1, ZDHHC5, RHAG, HFM1, MAP3K4, ACTBL2, TSGA10IP, KCNA2, SDR9C7, ARHGAP23, KMT2C, SDR16C5, PARP8, LGALS9B, RPS6KA4, MTHFD1L, OSBP2, CACNA1D, FRG1, PCDHB13, TUBB2A, TUT4, CBARP, APOBEC3C, MTOR, NAALAD2, ARHGAP35, DIPK1A, TSPYL2, TNS2, PSMD3, CYP4X1, EPCAM, TMEM132E, KCND2, MED1, RHBDF1, SPAG17, TMEM181, TRRAP, MRGPRX1, AK9, ZSCAN20, EIF3M, FAAP100, NPIPB3, VCX3B, RBM27, RGS10, CCNB3, GLI2, CPOX, WASHC2C, UBXN2B, AQP7, CPNE5, CAPN9, PLPPR5, ARPP21, MED12L, ADAMTS9, SLC35F1, PARD3, MPDZ, PPFIA2, ANXA5, DTHD1, DHRS12, ACSL4, DPY30, ADD2, PRRC2A, LRP2, ZFP91, GRIN3A, UGT1A4, SLC34A1, LAMA5, DDX11, NACA2, GPR162, GGTLC2, BAZ1B, HM13, NCKAP5, FBXW7, CACNG6, ZCCHC24, PLIN4, EDNRB, ARID1A, UROD, WFIKKN2, ASB12, RTN2, CROCC, TMEM74, POLRMT, TRPM3, KRTAP10-11, TTLL10, KRT78, ATM, INO80D, OLFML2B, SOHLH1, POLI, SLC26A4, DLGAP4, DST, TPTE2, MYO5B, SLITRK3, CUX1, HNRNPC, ATOSB, CHKA, NASP, CHD1, NTN3, FLT1, TP53, PHLDB1, CTNNA3, PCDHGA1, COL14A1, MPHOSPH9, NID1, EPX, ABCC9, PSG1, IFIT5, CCDC149, SCN4A, CDH11, DEPDC5, MTSS1, ZFHX3, ADGRE3, PRDM16, GXYLT1, CARMIL2, KCNQ5, BCR, SPPL2C, HYCC1, ACVR2A, NES, C9orf152, ADAMTS20, FAT3, DOCK5, GNPAT, ADAMTS18, COL3A1, NUMA1, VAX2, SLITRK4

Column: NIHMS412622-supplement-3.xls-Supplementary_Table_4-Unnamed_2
Caption: mutation signature than the other 12 tumors (Supplementary Figure 2; Supplementary Table 3 and **Supplementary Table 4**)
Genes (891): GPRASP2, TIAM1, CCDC148, FAN1, FRMPD4, STXBP5L, RTL9, NXF1, POF1B, ANO2, WDR64, BLTP1, CCKAR, DOCK9, ST14, SYTL5, SV2B, CHST15, TRDMT1, IL1R1, ERLIN2, B4GALNT3, SAGE1, C2CD3, CDH23, NUP88, SRRM2, BFSP1, EIF4E2, PCLO, FAABTP, KCNH7, WNK4, LIPH, TSG101, TTC3, VN1R5, TLR5, DOCK11, OTUD5, B3GALT2, ACRV1, RC3H1, U2AF2, KCNB2, EGF, KPNA3, TSPAN18, ERI2, CCDC14, MAGEE2, ABHD14A, VN1R2, PER3, EPO, ARHGEF12, TNIK, TMF1, TTLL7, RALGPS2, KIF17, TMEM217, GRM8, CPS1, MICAL3, LRCH2, ZFP2, UBE2K, PLCD4, TGM7, DRP2, MDGA2, PIK3CG, ACSM2B, GNPAT, ATAD5, SAXO5, CAPN7, MYO15A, KNDC1, NPPA, TRIM49, POLR3F, SVEP1, COL11A1, ACVR1C, GTF2E2, CUBN, TRAPPC11, MYO18B, CCDC81, SPTA1, TRIM32, TDRD1, PSME3IP1, DCANP1, BAMBI, PTCHD3, SACS, GOLGA6B, DDIAS, DLGAP2, CAMK1D, ITPRIPL1, KCNJ8, AKR1C8, PTH, FAM217B, GLT6D1, MELTF, ABCA9, EPG5, ASCC3, LAMA3, OS9, TMOD2, DOCK8, UGT3A2, IL21R, UGGT2, CECR2, CCDC82, EGFLAM, ACSM3, F9, CEP15, GRIA1, ZFYVE9, FRY, TIPIN, MRE11, XIRP2, TRIM42, OCA2, MCF2L2, MTOR, ATM, PIP5K1B, AGGF1, LECT2, ING3, C4orf17, TINAG, FBXW12, HCFC2, PLEKHH2, SPINK8, BHMT2, LPA, NDUFS1, BCO2, COG6, TOP1, LRRCC1, L3MBTL3, PSPC1, UTP14C, HUWE1, PTP4A1, MX1, ARHGAP35, CYP2J2, GALNTL5, CXCR4, MFSD1, ZNF709, LRP2BP, GPC5, HIPK1, HEG1, PDCD4, CNGA2, PAPOLB, PKHD1, ERICH6B, TFCP2, MAPT, IFT88, CNTNAP5, GRAMD1B, TBL1XR1, FMN1, TRPC5, DMD, NLRC4, SYCP2, NIP7, C3, TPO, UNC5B, PTPN22, FOLR3, MAGEC1, DNAH7, SLITRK3, RUVBL1, FAP, POLR2B, CATIP, FAT4, RFX5, LRRIQ4, ZSWIM3, TPPP3, TDRD7, GPR160, TCERG1, SMPDL3A, SNTG1, HIC1, TSPEAR, TSPOAP1, RIMS1, GPC3, CD36, DDO, RASA1, NEDD1, FASLG, CCDC102B, KNOP1, RECQL4, C2CD5, NDST3, BNC1, ACACB, ZFHX4, AIG1, APEH, GAS7, CRB1, RREB1, RCN1, PRPF8, DDX6, SLX4IP, DCDC1, MMRN1, COLGALT2, ZFYVE26, TMEM132D, VPS13C, PLEKHG4, RNF141, GRIA4, BLMH, DVL3, DNAH5, OC90, ATP2B3, RAB18, LYNX1, SRPK1, NTMT2, MYH1, EPHA4, GLYAT, ZMPSTE24, PPIL3, ASIC5, AMBP, TDRD6, TGIF2LX, SLC30A6, CAPN3, MACC1, POLI, VANGL1, TCEANC, TKTL2, ENTPD1, GAP43, DAPK1, PDE4D, CHRM2, ARHGEF15, PKDREJ, RHOQ, NRG1, NUP205, RASL11A, THEMIS, CFAP58, PRKCSH, AFTPH, TADA2B, ADAMTS20, ETV1, SCG3, INPP4B, MLLT11, UBQLN3, DEFB136, TM6SF2, BRCA2, USH2A, CENPF, CA3, APOB, GRIK2, PLA2R1, CFAP300, NR2F1, NCAPG, TUBA1A, MITD1, PLA2G15, COL3A1, LRRC7, GSTZ1, KLK4, WDR49, B3GAT2, FLNB, ZSCAN5A, ARIH1, FGB, CCR1, NKX6-2, FGG, MOSPD2, NHS, ARFGEF3, TRRAP, AURKA, ALOX12B, ODAD2, KCNH8, CTNS, SAXO6, METAP1D, HOGA1, DIP2A, RYR2, KIF26B, C6, FPR2, GABRB1, FAF1, SON, EIF2AK2, TRAF5, WWOX, PIF1, C10orf88, IQGAP1, TAS2R7, DNAH11, CATSPERB, COL14A1, HMG20A, URB1, FGF13, RBM23, RFX7, N4BP2, C14orf93, DET1, FAM227B, PCF11, CPM, DNAH8, DTNB, LRP1, WDR72, MYBL1, POMT1, PCDHGA5, STEAP4, PON3, UPK1A, NAT8, ITPA, MORC4, A2M, HECW2, DST, PKD1L2, GGNBP2, F10, DROSHA, TRHDE, MYCBPAP, HIF1A, RPS6KA6, PDLIM1, PHC3, STIL, ZP4, THNSL1, TTI2, COL9A2, EHBP1, ITSN1, NTRK1, KDM4D, IL17RD, BTN2A2, ABI3BP, NDC80, SDC1, DNAH3, SCGB1D4, NPEPPS, SERPINA7, ADAMTS9, TFPI2, GCNT4, GALNT8, GOLGA3, PXDN, SMC6, DCSTAMP, BIVM, NYAP2, PGBD2, RNF6, LGALS1, GAPDHS, RBM46, SPATA7, BAZ1B, STAT4, ANKRD30A, TOX4, IL22, PDZRN3, CDAN1, SPOCD1, CELA2A, P4HA2, SPATA31H1, CENPW, TM2D1, MISO1, ADARB2, GABRA6, UTP3, FUT8, TIE1, APOBEC3D, RAPGEF6, COL22A1, PTPRB, CCNB3, HAPSTR1, NUP214, ABCA4, PATJ, ADAM7, KIAA1210, C8B, NIPSNAP2, PPFIBP1, GJC3, ZWILCH, BTN1A1, JAK2, SCN1A, FERMT2, CCL13, TLCD5, CHD8, GPR179, NEDD4, FAT1, RAD54B, DMRT2, RTEL1, TRIM59, PRSS36, FUS, PODNL1, SEC23IP, CLCA4, SELENOP, PFKFB2, EEA1, ABCA6, CLASP2, CDC42BPA, FOXP2, NLRP9, MAP1B, LATS1, PGBD5, COL24A1, FCER1A, SCN9A, KMT2C, LNPEP, DRD2, CD1B, IRAK2, DENND4C, IL34, NDUFA7, ZBTB39, ATR, ASXL3, CPSF2, CLEC10A, MASP1, TEC, ADAT1, ANLN, CYP4F2, IFIH1, DENND4A, TMPRSS15, COL6A3, VWF, SAMD9, ERBIN, RBM27, GALNT3, PAX7, TBCK, ITCH, EPHA3, CDON, KCNJ2, ZMAT3, RGS9, NID1, NFRKB, GET3, TANC2, NUFIP2, ABCB5, UNC5CL, PCDH10, NUP93, PAM, PADI2, CNTNAP2, NIBAN1, HOMER1, FBXW10, CTCFL, LZTR1, ARID1A, RNF17, RNF19A, SPAG5, FMR1, FLG2, KCNV1, SEMG1, MPP4, XPO1, KIF21A, TASOR2, PCDHB13, ABCE1, RP1, KDM3A, HJV, MS4A12, EDN1, ATAD2, TRPM7, CWF19L2, ADGRG2, CASP8, ATRN, POLE, RALGAPA2, NPR1, LEO1, DCP2, OVOL1, NFKB2, DPF3, KAT6A, WDFY4, NEB, VEPH1, AKAP4, LOXL3, PCDHB16, CBLB, UBR5, FBN3, LPP, YTHDC1, BRD8, DNAJC12, HEBP2, TULP3, TAOK1, NAA16, BPIFA3, NLGN3, RAB3C, AGR3, LONRF1, PLCB3, CSTF2T, TRPV2, DLG1, LRP1B, PASD1, MORC1, FSHR, GALNT6, LMBRD1, METTL18, TRPV4, AKT3, BLTP3A, HIGD1B, MAGI1, TMEM200A, PAH, SMARCD3, SIGLEC8, VOPP1, KCNC1, PPP1R12A, SI, KRT15, CD46, CTNNA2, TAGAP, GAPVD1, RASSF6, TGOLN2, AKAP10, ABCA5, CUX1, C4BPA, GPR84, TMC3, PCDHGB6, TMEM131L, FBN1, CSPP1, PP2D1, AMPD1, SPEF1, GPX8, P2RX5, CMYA5, SC5D, MMP9, NRXN1, CHRNA3, CER1, TCEAL3, SPHKAP, RTTN, TLR10, DCLRE1B, AGT, HMCN1, MTUS2, CORO2A, NBEAL2, CHTOP, USP12, PUDP, ALDH3B2, PLEKHA3, ELMO1, LARS2, FILIP1L, KLHDC8B, GRM3, CHD4, IQUB, RSRC2, NDST4, AMOT, KIAA0586, UNC13C, EPB41L3, CTAGE1, DCAF1, ZBTB7B, GLDC, TBC1D32, ARHGAP19, DHX57, DDX24, PRUNE2, SETX, MAGEE1, BBS10, COL6A6, CCDC40, VPS13D, EXOC8, POMT2, XPO6, PINX1, MAP3K9, PRG4, NOMO3, PROX1, CSMD3, PRDM15, SPTBN1, SPART, PROK1, CFAP44, IRX1, TAS2R3, NUP35, PANX3, ADAMTS3, TFDP3, HCK, RIC3, ZKSCAN2, EZH1, MACF1, MYH10, SYNE1, SPOCK3, HERC1, FILIP1, INTS8, CNTNAP3, HP1BP3, YME1L1, ZIC1, LRRK2, MITF, ANKRD49, CLN5, NSD1, DNAH10, DDR2, TNNI3K, CFAP47, IVD, RIMKLA, TBATA, PRRC2A, NPAP1, KIF20B, CLIC6, POLDIP3, AGXT, ABCB11, PABPN1, SEMA4F, CPD, IFIT5, STK40, PBDC1, TENM1, CDK12, CABLES2, ABL1, FLNA, TAF15, ADAMTS15, USP14, SST, TYMS, IGSF1, FARSB, ORC4, POLE3, SF3A1, OBSCN, DZIP3, PLCL2, GPR155, GK2, SDAD1, DIXDC1, LMOD3, PIWIL3, TRIP13, ALDH9A1, PTPRR, AGPAT4, MED23, TBX3, MED12, NBEAL1, CCDC62, KIZ, CNGA1, BRD7, GOLGA4, PNMA1, SNRNP27, TIGD7, AKAP6, ANKHD1-EIF4EBP3, RNF40, NDEL1, EPHA6, SORBS1, LY75, BMP4, PPP1R21, ABCB1, ZBTB32, PCDH12, GLS, MYT1, SYN1, LRP2, ANKIB1, IGBP1, SPATA31A3, STAG2, CACNA1C, BRIP1, OIP5, SRGAP1, ASPM, RAP1GAP2, CTCF, WAPL, ATP6AP1, EBF2, TM4SF5, MTREX, P4HA1, EPB41L4A, PRSS21, KAT7, ASTN1, ESR2, OTOA, HTR2C, NARS2, HIVEP1, CXorf66, LSAMP, DGKK, CYP4F3, ALG11, RXFP1, KSR1, SNX27, PRB2, PEG10, CTSL, TRIM36, SPATS1, TICRR, ICE1, FSIP2, TARBP1, UPF3A, NPNT, NEUROD6, NKRF, PPP4R4, POTED, HTR2A, ACVR2A, RRP9, GPATCH2, ATF7IP, RPS27L, VPS35L, SUCLG2, INPP5A, VPS13A, SLITRK2, SEMA6A, JMJD1C, NALCN, SUGP2, TTN, OSBPL1A, RB1CC1, NUDCD2, IFNAR1, NME8, DICER1, ITGA4, TTBK1, MPHOSPH8, PPEF1, FGD6, ATP11C, TERB1, TXNRD3, PLAG1, VWA3B, EGFR, KLHL28
